Paper: PMC5131957
Gene lists read by software from the paper's tables and supplementary files (Rummagene). Names were converted to human gene symbols, whatever the organism studied; row order is not kept.

Column: pone.0167439.s009.xlsx-List1-Tabulated_positions_of_identified_p53CON_and_longest_T_A_T_triplex_sequences_relative_to_the_transcription_start_site_of_the_given_RefSeq_transcript
Caption: one CON and a T.A.T triplex with a poly(A/T) run longer than 40 bp. **S2 Table**  Tabulated positions of identified p53CON and longest T.A.T triplex sequences relative to the transcription start site of the given RefSeq transcript.Positions of lower stringency p53CON sequences with 2 mismatches are shown in parentheses. Genome coordinates refer to human genome sequence hg38 annotation.(XLSX)  Click here for additional data file
Genes (43): ABCG5, ACY1, AP2B1, ARHGEF3, ATP13A1, BMPR1B, BMS1, CEP126, CRB3, DDX54, ENOX1, FCMR, GDPD1, GSTO2, GUCA1C, INKA2, INSR, LAPTM4B, LTC4S, MAK16, MAPK9, MCC, MCCC1, MIB1, MICB, NAT10, NFAT5, NKX2-5, NMB, PEX12, PF4, PIK3R4, PNMA8B, PSMB2, SCAF4, SLC22A16, SLC25A23, STAG2, TGIF1, THAP7, UBASH3A, ZNF773, ZNF80

Column: pone.0167439.s010.xlsx-p53_target_genes-Unnamed_1
Caption: p53 activated by nutlin-3/doxorubicin/5-fluoruracil for gene expression values [42, 53–58], results are summarised in **S3 Table**  Verification of candidate p53 target genes.In-silico candidate gene screening of publicly available microarray and sequencing datasets and summarization of results of verification by RT-qPCR. See S1 File for experimental details.(XLSX)  Click here for additional data file
Genes (53): ABCG5, ACTB, ACY1, AP2B1, ARHGEF3, ATP13A1, BAX, BMPR1B, BMS1, CDKN1A, CRB3, DDX54, ENOX1, FCMR, GADD45A, GAPDH, GDPD1, GSTO2, GUCA1C, INKA2, INSR, LAPTM4B, LDHA, LTC4S, MAK16, MAPK9, MCC, MCCC1, MDM2, MIB1, MICB, NAT10, NFAT5, NKX2-5, NMB, NONO, PEX12, PF4, PGK1, PIK3R4, PNMA8B, PPIH, PSMB2, SCAF4, SLC22A16, SLC25A23, STAG2, TGIF1, THAP7, TP53, UBASH3A, ZNF773, ZNF80
